Paper: PMC7485703
Gene lists read by software from the paper's tables and supplementary files (Rummagene). Names were converted to human gene symbols, whatever the organism studied; row order is not kept.

Column: aging-12-103596-s001..xlsx-Sheet1-Unnamed_2
Caption: in both primary GBM and non-tumor brain samples and included those for further analysis (**Supplementary Table 1**)
Genes (161): ABCG4, ABI1, ACAA1, ADM, ADSS1, ALDH7A1, ANKRD35, APLN, AQP9, ASB13, ATAD1, ATE1, ATP5F1C, CACNB2, CALB1, CCNY, CD163, CD72, CDC123, CDKL2, CHCHD1, CIMAP3, CISD1, CLEC5A, CLRN3, CNOT9, COL16A1, COQ10B, CRB2, CTBP2, CUL2, CWF19L1, CYB561, DCLRE1C, DCP2, DDX50, DHTKD1, DLG5, DNMBP, DOCK6, EEF1G, EGLN3, EMP3, EN1, ENOSF1, ENTPD3, EPC1, EPS8L2, ERCC6, ETV7, EVA1C, F11R, FAM110C, FCGR2B, FGR, FIBIN, FLNC, GDI2, GPR158, GRPEL2, GTPBP4, GYS1, HECTD2, HOXA3, HSPA14, IDI1, INHBB, ISG20, KCNMB2, KIF5B, LRPAP1, LRRC2, LRRC34, LSP1, MACROH2A2, MAOB, MAP1LC3A, MAPK8, MBTD1, MCMBP, MGA, MLLT10, MTCP1, NAPA, NDN, NECTIN3, NOC3L, NOTCH4, NRBF2, NRN1, NUDCD3, NUDT4, NUP50, OTOS, OTUD4, PABPC1, PABPC3, PADI2, PAK6, PDCD11, PELI1, PGK1, PHLDA3, PHYKPL, PIK3CA, PLEKHG1, PPA1, PPM1M, PRNP, PROM1, PRR3, PSEN2, PSMG3, PTPN4, QNG1, RPL10L, RPL19, RPL23, RPL31, RPP30, RPS17, RPS24, RPS27, RPS4X, SEC61G, SERPING1, SHOC2, SKAP2, SLC11A1, SLC25A20, SLC27A4, SLC2A4RG, SLK, SNTA1, SPATA22, SSH3, STAC2, STAM, TAF3, TIMM23, TM9SF3, TMBIM1, TMEM38A, TPPP3, TRIM14, TUBA1C, TUBGCP4, TUSC3, U2AF1L4, UBE3A, UBE4B, UBR1, USP54, VASN, VDAC2, WAC, YKT6, YME1L1, ZFP69, ZNF134, ZRANB1
